Paper: PMC6822511
Gene lists read by software from the paper's tables and supplementary files (Rummagene). Names were converted to human gene symbols, whatever the organism studied; row order is not kept.

Column: BSR-2019-1864_supp.xlsx-Sheet1-Gene_Name
Caption: Supplementary Table S1  Click here for additional data file
Genes (24): ACHE, ADH1B, ADH1C, AKR1B1, BCHE, CA2, CHRM1, CHRM2, CTH, CTSD, DPP4, F2, GABRA1, GATM, MAOA, MAOB, NOS3, PLA2G2E, PRSS1, PRSS3, PTGS1, REN, SLC6A2, TPI1
